Source: Rummagene, which extracts columns of genes from supplementary tables. Genes are given as human symbols even where the study used another organism, and not in the table's order.

Genes (16): PCDH7 ISM1 SKAP1 C1QTNF1 SERPINB4 TET3 STRA6 SCN9A METTL1 GAPDH ANXA10 PUS7 APOL6 WTAP ICAM1 TRMT61A
Column: 11010_2025_5293_MOESM3_ESM.docx-0-Gene

Genes (52): METTL1 DKC1 BUD23 TRMT6 PUS3 FTO WTAP ALKBH7 RPUSD1 RBM15 TRMT5 DNMT1 TRMT10C NSUN7 METTL4 TRDMT1 NSUN3 PUS7 RNMT PCIF1 NAT10 TET3 TRMT61A WDR4 NSUN4 METTL3 HSD17B10 METTL2A PUS10 TRMT112 NSUN5 RPUSD2 TET1 ZC3H13 TET2 NSUN2 TRUB1 ALKBH1 RRP8 RPUSD3 METTL2B ALKBH3 RPUSD4 NOP2 NSUN6 ALKBH5 ZCCHC4 METTL5 METTL14 VIRMA PUS1 METTL6
Column: 11010_2025_5293_MOESM6_ESM.xlsx-Epitranscriptome-Epitranscriptome

Paper: PMC12442457
